Source: Rummagene, which extracts columns of genes from supplementary tables. Genes are given as human symbols even where the study used another organism, and not in the table's order.

Genes (30): ADCY2, ALDH18A1, ALKBH3, ATG7, ATP2B2, CADPS2, CNTN4, EPB41L5, IREB2, ITPR1, KCNMA1, LMCD1, MKRN2, MYO10, NMNAT3, NSUN2, NTRK3, PANK1, PLSCR4, PXYLP1, RAB6B, SLC23A2, SLC9A9, SMYD3, SPTBN1, SUMF1, SYN2, TANC1, TMEM108, TRIM44
Column: tp201338a.nxml--Unnamed_0
Caption: with shared symptoms and morbidity patterns, but have not yet been implicated in ASD (**Table 3**)  Top candidate genes based on integrating a decade of genome-wide linkage and association studies, the autism male bias and differential expression in brain and blood of individuals with autism spectrum disorder (ASD)GeneTRIM44ITPR1IREB2CNTN4NMNAT3RAB6BCADPS2SPTBN1TMEM108ACPL2ADCY2NSUN2PANK1SUMF1TANC1SLC23A2EPB41L5ALKBH3SLC9A9NTRK3PLSCR4MYO10KCNMA1SMYD3ATP2B2ALDH18A1LMCD1ATG7SYN2MKRN2

Paper: PMC3669925
